Paper: PMC6754229
Gene lists read by software from the paper's tables and supplementary files (Rummagene). Names were converted to human gene symbols, whatever the organism studied; row order is not kept.

Column: elife-48507-supp2.xlsx-DMSO_Vs_SU5402-Figure_5
Caption: there was no significant fold change in the 2-Ct values (Schmittgen and Livak, 2008) (**Supplementary file 2**)  Gene expression analysis for qRT-PCR using excel.The excel file contains gene expression analysis for Figure 2—figure supplement 3D and DMSO/SU5402 and ethanol/cyclopamine drug experiments
Genes (5): ETV1 ETV4 GREM1 PTCH1 SHH
